Paper: PMC9513963
Source: Rummagene, which extracts columns of genes from supplementary tables. Genes are given as human symbols even where the study used another organism, and not in the table's order.

Column: 41065_2022_Article_251.nxml--Description
Caption: patients, particularly in CD8+ T cells (CD8A and CD8B), T cells (CD3D, CD3E, and CD**2**)  Correlation analysis between CCR5 and related genes and markers of immune cells in Tumor Immune Estimation Resource (TIMER2.0)CorCD8+ T cellCD8BT cellCD3ECD2B cellCD79AMonocyteCD115 (CSF1R)TAMCD68IL10M1 MacrophageIRF5COX2(PTGS2)M2 MacrophageVSIG4MS4A4ANeutrophilsCD11b (ITGAM)CCR7Natural killer cellKIR2DL3KIR2DL4KIR3DL1KIR3DL2KIR3DL3KIR2DS4Dendritic cellHLA-DQB1HLA-DRAHLA-DPA1BDCA-1(CD1C)BDCA-4(NRP1)CD11c (ITGAX)Th1STAT4STAT1IFN-γ (IFNG)TNF-α (TNF)Th2STAT6STAT5AIL13TfhIL21Th17IL17ATregCCR8STAT5BTGFβ (TGFB1)T cell exhaustionPDL1(PDCD1LG2)CTLA4LAG3TIM-3 (HAVCR2)GZMB
Genes (32): STAT6, CD3E, CCR8, KIR3DL1, STAT5B, IL21, HLA-DPA1, LAG3, HLA-DRA, IRF5, HLA-DQB1, CD2, IL17A, CCR7, CD79A, STAT5A, IL10, STIM1, CTLA4, GZMB, STAT4, KIR2DL4, KIR2DS4, KIR2DL3, CD8B, STAT1, VSIG4, KIR3DL2, IL13, KIR3DL3, MS4A4A, CD68
